Source: Rummagene, which extracts columns of genes from supplementary tables. Genes are given as human symbols even where the study used another organism, and not in the table's order.

Genes (9): C12orf57, C2, C3, C4A, C5, C6, C7, C9, SUPT20H
Column: main.nxml--Point_cloud_catalogue
Caption: surveys with dates and individual data files for each field campaign is included in **Table 1**  Analytical periods used according to dates of surveys by test siteC1C2C3C4C5C6C7C8C9C10C11C12C13

Paper: PMC7494444
